Source: Rummagene, which extracts columns of genes from supplementary tables. Genes are given as human symbols even where the study used another organism, and not in the table's order.

Genes (1341): SLC43A2 PLD3 UBAP2L KLF11 DKC1 MGLL ARIH1 SF3B1 CEBPB GIN1 BTD TRIP11 CEBPZ SMPD3 SULT1E1 HNRNPL DOCK7 SPOPL TIMD4 HSP90AA1 PXDC1 XRCC6 TOPORS PXK CHD2 GRAMD1B PHOX2A TP53INP1 DEPDC7 UEVLD ZNF283 TECR ZNF592 AASDH H1-5 ZFP30 SORBS2 PXYLP1 SEPSECS ZNF598 NHSL3 CCNI SRC ARID4A SFT2D2 AMMECR1L ZC3H6 PTGES ZNF514 ZDHHC21 JUND CHD7 MEPCE SLC6A9 CERT1 TRPC1 EPS15L1 SH3D19 ENDOD1 FAM151A SPECC1L EIF5A DLC1 REXO5 CSRP2 CHEK1 NARS1 TBC1D15 KCTD10 DUSP6 SH3BP5 PRDX6 MRTFA RAB17 ZBTB18 P4HA2 MFAP5 LYRM7 DDIT3 PLCG2 RALBP1 TPM1 TINAGL1 NOX4 GRHL2 BPTF ANXA3 RBM27 ABCB1 LAMC1 COPG2 PTP4A1 MGAT2 GPAT3 SESN2 UBA6 EPB41L4A TRAF3IP2 MAP4K5 CAMKK1 DNMT3B CHD9 RHOV HSP90B1 MROH1 DMXL1 CCSER2 RBM19 ALAD ATP6V0D2 TEX19 GMNN IPPK ASPRV1 HDAC7 LIMS1 ATP8B1 PDGFRA CCDC15 MYL3 CPT1A PKIA CD99 RHOQ SMAD4 SH3RF1 ZFAT YTHDF2 CHST9 SH3PXD2A NOTCH2 CSRP1 BLM ABHD12 ZBTB44 NOP2 RAB11FIP1 CROT FARP1 MRPL12 MON1B SEPHS2 LSM11 RCHY1 RIOX1 DNAJB9 SKIL STXBP4 SERTAD2 NDUFB11 ZNFX1 PPP3CC TXNRD3 HNRNPA2B1 RAD51B WRAP53 ARL4C AKNA FUCA2 CAST MAP3K20 ATG2B RIPK4 TMEM87B PEX7 TMEFF1 STMN1 DPRX CCDC25 SPRTN SERP1 VPS13C RABGGTA ISYNA1 FNDC3B ZNF207 ITPR1 APC PRKAB2 NSD1 SERPINB5 CDV3 IQGAP1 THBD HEXIM1 NIPAL3 MMS22L SLC43A3 RBPJ BRIX1 CKS2 NPHP3 TMEM170B DYSF SLC29A1 RALA SLC24A1 PARVB LYRM9 CLDN8 DNAJC16 XPNPEP3 SRSF10 SLC7A7 AKAP1 HYOU1 SERINC1 ZNF277 SH3BP4 SKA3 PFKFB3 JUP KDM7A EPB41L5 NTAQ1 SUGP2 NOP56 PPP1R9A FDXR TXNIP USP22 HELZ2 CENPE IQGAP3 ARHGAP5 PKD2 ZNF654 CLUH CKB KLF16 TAF1D AKR1A1 ZNF76 KIAA0319L CRKL NUP98 EWSR1 MIB1 LAMB1 METTL4 CALD1 PPP1R15B CSTF3 MYO9B KGD4 FAR1 OSGIN1 CTNNA3 STK10 JUN PALS1 POLR2C SLC1A3 VAT1 SLC2A13 ZDHHC4 VNN1 ZDHHC2 RASGRP1 ARL5B IDH3G ZNF704 FADS2 RBM12 LAMB3 CASQ2 CDC42EP4 UBE3C PLEKHA1 PIM2 AKIRIN2 SLC10A1 GDPD5 GLRX PTPRJ PAIP2B AGGF1 SLC2A1 TMEM106B CREB3L1 SLC26A4 NAA10 KIAA1549 EIF3A PPA1 CNOT1 KAT6A UBE2Q2 ATG3 PTPN13 RPAP3 SON SINHCAF ABR ARID1A SLC37A2 SUFU CD55 ELMOD2 SUPT5H SIX4 DBR1 RRM2 ARL16 SND1 LPP TAP1 KCTD1 SOAT1 BNIP3 MDK F3 NOTCH3 ZNF484 DUSP1 WAC TBC1D14 TP53BP1 CBX4 LRIG2 EYA3 HYDIN SRSF2 TNFRSF21 TLN1 SLC60A2 MDM2 FBXO5 MSANTD4 FERMT1 MCM7 DIPK1A UGP2 AASS H1-1 FAM169A EPS15 SACM1L HBE1 FGD3 DHFR CXCR4 MEAK7 ST6GALNAC4 DSG3 NFKB2 SLC39A8 IST1 G6PD SLC13A5 RHOU ATG4B ERRFI1 AEBP2 TERB1 TRPV2 TMEM63B OXCT1 CPNE3 CCNB1 LGALS8 KDM5B ZBTB25 AFG3L2 ELL2 SALL4 SLC16A1 COQ10B SLBP EED BET1L APOOL TOP2A PCDH1 ZNF296 DGKZ INPP5B VPS8 RHOBTB2 GPATCH2 DSP CUBN ZYX EOGT ZNF567 MYOF SH3YL1 CARHSP1 JPT2 COA7 SLC25A11 TBC1D13 SLC15A2 H3C6 CFL2 SRCAP MME AHNAK SESN1 NTN1 WDR72 H1-6 CASD1 H2BC5 TBC1D8 AGL RFESD PAPPA L1CAM SEC61A1 ARAP2 SLU7 CEP290 SLC30A1 TUBB2B FDX1 HCFC1 DESI1 MACF1 DAB2 CDK6 IVNS1ABP CREBBP TPM4 MEIS2 ATP5F1D ZKSCAN7 ACVR1 BCL7A MRM2 PPP1R14B CPEB2 PYCR1 ETS2 FAM13B SLC7A3 MARCHF7 STOM AGTPBP1 FOXJ3 CHST14 PPP6R2 ALG13 NPAS2 ARPC1A GOLGA1 SLC24A4 DDIT4 KDM1B DEPDC1B MCM5 DCUN1D3 UBQLN2 ITPRIPL2 ICMT GK NTNG1 RUFY3 RBM39 MAN2C1 PHGDH UBE2G1 HMOX1 SMAD1 METTL6 SFXN1 LIG1 HNRNPC ZNF197 ABAT BAD NSA2 LDHB USP1 SLC6A8 BEND3 SP1 ATXN7 ITPR3 TRIM15 BLTP3A H6PD CNBP INAFM2 TUBGCP3 PPP1R10 SSR3 ABHD14B MAP3K4 WARS1 BLTP1 MAU2 UBE3B WASHC4 APOC3 NUCB2 CLSTN1 HMGA1 DOCK11 HERPUD1 GALNT11 VANGL1 OTUD4 SPINT1 GSN PLCD3 KIF1A ZNF236 AKAP6 OSBPL6 UXS1 ZNF385D FCER1G KLHL27 MCL1 RBM10 CACNA2D4 S100A11 GLRX5 ARMCX1 UBR5 GLO1 SMIM1 IDH1 USP43 SSH1 LZTS2 ERH MIPOL1 BTBD2 INO80 SIRAL1 KRT7 ADAM19 UFM1 TIMCC TUBE1 DNAJC11 GALNT1 CIAO2A SAP18 DHX32 FOXP1 FGFR4 ABCA12 SMPDL3A TP53BP2 MMP14 SUN1 CHIC2 MTHFSD ZBTB33 MARCKS MFHAS1 NUDT4 ZNF24 LAP3 POC1B USP53 ME1 GART EML2 ALG5 HBP1 TCP11 TRIM28 RHPN2 ACTR8 ATL3 SF3B5 SIRT1 OSTF1 NOLC1 FADS1 NLRX1 NOCT SGF29 PTGFRN ITSN2 HOXD1 POLK SNRPB RBBP7 ZNF142 GABPB1 COG6 ETNPPL BLTP2 MTMR2 PTCH1 PHYH ZNF692 AP2B1 FEZ2 EIF4G2 LGALS3 CAMK2D RAB11FIP4 LZIC NHERF2 SERPINB6 GRB10 PMEPA1 APBB3 ALYREF TRA2B VCL AZI2 PHRF1 PELI2 PXN PLK2 CACYBP TCF7L1 ARRDC3 SLK ADD1 FOLR1 PIKFYVE TACC1 FAM8A1 GOLGA4 MRM3 ZFP64 KIF21A MCM4 NAGA IER2 HIPK3 PRKCI NOB1 PIK3CB CALCRL CDO1 NEURL1 CPS1 R3HDM2 MYO6 JADE3 ZBTB26 SLC28A3 DMAC2 ISG20L2 PPP1R21 WWC3 RAB6A HEATR5A KIAA1217 USP31 FUT4 SERTAD3 SF3A2 PRELID3B CDC42BPB LYN NCOA4 CNTFR LMO4 TRIM8 RALB DDX42 GSTA4 FBLN2 PYGL SRSF12 GGH DOCK6 PHKB MRPL51 SOWAHB SRSF6 F2R ATP13A3 DCUN1D2 G3BP2 RABGGTB ACAD11 VEZF1 ADGRA3 USP10 TIMM13 TGDS EIF1 KLHL15 TOP1 NUB1 ATF7IP RALGAPA2 TENT5A USP28 BCOR CLCN5 ELMO2 PPP1R15A PLEKHA8 TMEM9 VPS36 NCK1 DNPEP ARG2 GSS LSM8 LATS1 TARBP1 ZNF608 SMTN SRPRA FBXO42 METRNL DIS3L CPEB3 MPC1 HSPE1 POLB MCCC2 PLPBP TRAPPC11 SUPT4H1 SF1 LPIN1 KPNA5 RAB1A ABHD6 LIPE PARD3B ZBTB7A CAMKK2 EPHX1 SRSF1 IER5 ZBED5 HNF4A ERMP1 SLC35A3 SLC16A14 SNIP1 ZFPM1 NUAK2 YPEL2 GTF2H1 TBC1D9B GOLGB1 RIN3 OVOL2 MTUS1 PTPRF ORC1 CDCP1 PTPN3 MCM3 KLF10 NCAPG SLC36A2 MRTO4 CDKL2 POLE4 AIMP2 SBDS MYH9 PUS3 UBR7 ASCL2 SCARB1 PBLD ANXA4 BRPF3 PARP1 TJP3 ATP6AP2 DHX38 MECP2 CISD2 PCGF3 KIF23 NFYA AXIN2 RC3H1 BID EZR APPL1 SEMA4C KTN1 PORCN SH3GL1 USP54 HDAC1 NANOS1 EP300 DPH2 KRIT1 KLF17 PSPH CALHM5 SCAF4 PGM2 CABIN1 PUM1 AAMP KRT19 CORO1B CACNA2D2 PTK7 UGCG SMIM10L1 ZNF354A ACAA1 UBXN7 SH3RF2 PHYHD1 ATP6V1C2 FANCF SMPD2 EFR3A POU5F1 INCENP SMIM13 ARAF PRPF19 MCM10 STIP1 CPSF2 SLC25A13 SLC25A32 TJP2 SCNN1A MCPH1 BCAS2 HIPK2 ARRDC1 CHAF1A PDHB KMT2C CIB2 MYADM AASDHPPT PIAS4 ZDHHC5 EXOG ZNF800 RPL10 SLC2A3 CDYL2 MED26 REPS2 GCSH ATF7IP2 CCDC14 VPS13D NUTF2 PCYOX1 TES NDUFAB1 RHBDF1 ATF6 ZMAT3 CYP1A1 SOWAHC FBXO30 ORC4 MICALL2 AAK1 FAF2 PTPN9 ARHGAP35 POU5F2 IGFBP2 NHLRC3 RBM47 CIRBP TALDO1 CLK1 SGIP1 MSRB1 RBM7 ELF1 SHF SEPTIN10 DNA2 CEP170B ZBTB39 TYK2 IGF2BP1 DPPA3 DTWD2 PLEC HLCS SLC2A2 BTBD3 CHRM4 SLCO4C1 ASPNAT M6PR NFKBIB MREG KMT2A ALG10 PANK3 PC PPP4R3A MAFG FCHO2 PABPC4 LMTK2 RBM4B DCAF8 ZFP42 OSER1 TOP3A CHCHD7 RREB1 RND3 DHX15 MRPS6 ATF3 GPBP1 NMNAT1 PJA2 TSC22D2 STX7 LARGE2 RPS6KA3 ABHD4 LIMA1 FMR1NB SLC34A2 CD200R1 CDK12 AFF1 MKI67 CDC42SE2 EIF3B LATS2 MAGED1 SUPT6H EIF4EBP2 ESYT2 TMLHE ANKRD50 PGPEP1 PELI1 OPLAH HSPA8 LRRFIP1 KLF7 SLC10A3 EGLN3 SKP2 VWA5A SLC31A1 ZFP62 EFS EPHB4 HTATIP2 CASP8AP2 LGR4 GPR137B FXYD4 BRI3BP ASS1 H1-2 SLC19A1 CDC27 KCNG3 NFAT5 DYRK2 ZBTB37 STARD3 NCOR1 NAA11 HERC3 PURA CDKN3 DDX39A LRRC28 TATDN3 COX7A2L DDX3X ZNF518A ACAT2 AP3D1 RBMX HEBP2 FZD3 DENND5A EFCAB14 CHMP3 OSTC ERGIC1 AFAP1L2 POLR1C SLC7A6 DEPDC5 TKTL1 TTC3 SS18L1 DDX19A ARRDC4 ARID5B PLBD2 UBA3 MAPK8IP1 ZNF248 APOA1 ZMYM6 ARHGEF26 CERS5 LRRC59 POLR2B SUSD2 ASAH1 PTAR1 CPNE7 SPTSSA ZNF185 SMCR8 RHOT1 BRD2 DOCK9 HENMT1 ACAT1 EPC2 CAPG CLDN6 PMM2 ERF SNRPC MAGEF1 SLC46A3 SELENOS SOX17 MATR3 ZFP91 GLUL TIPARP LAMB2 ASNSD1 RFFL MCFD2 LHFPL2 CD86 MEP1B CASS4 NCLN DPAGT1 NIPAL2 UNC13B INIP ETV3 UBE2H DEGS2 PPP1R16B FGD4 GRWD1 SNX9 WDR11 NBEAL1 ARMCX5 ZNRF2 CEP20 B3GNT5 KMT5C STK24 TCN2 ZSWIM6 FBXW4 ZNF318 HOOK3 GM2A VPS13A NUCKS1 LSR PGRMC1 CCDC85C STXBP2 SPG11 RUFY2 BLZF1 LRATD2 DIP2A CHD3 ZNF239 FBXO25 PPIP5K2 ILDR1 DDX39B DGKA CAMSAP1 TMX2 NUP153 PIP4K2A PDK1 ATP6AP1 TYSND1 AFF4 PKN1 NOP58 CORO1C SNX2 HP1BP3 PPP1R26 TFCP2 CDS2 FSIP2 SGK1 TRMT1L ALDH7A1 ZMYND11 TBC1D9 CSRNP1 OAS2 TCEA3 SLC37A4 MAN2A2 NAAA ACAD10 ZNF529 PAICS ID4 LAMA5 LRP2 DLG3 NUCLEOLIN NXF1 POLE EPPK1 SLC38A9 INPP5D TMTC3 ZNF182 VEGFB ARSB GAB2 ADNP2 CYBRD1 TAF4B LGALSL IKBIP ARMC7 PLET1 SQSTM1 DZIP3 MCRIP2 MST1R SLC49A3 DCLRE1C MAP2K5 ARHGAP29 NECAB3 HS6ST1 TGFB2 FLNC RDH10 CERS2 CRISPLD2 MYNN CTSC MOCS1 PRKAG2 BTRC ARG1 CHPT1 ZFP90 PRKCB ASPM MCM2 POU2F2 ZNF322 ARL8A NICN1 EPHB3 HIGD2A PAPLN SGMS2 HNRNPH2 ACOT6 SLC37A1 ADIPOR2 TDRD1 ECHDC1 PON2 ARL6IP5 SMURF1 PRPS1 SUV39H2 CTSV ZNHIT1 KCNQ5 WWTR1 PIP4K2B CNN2 TRIM10 JMJD6 KLF4 R3HCC1L CLIC4 PTBP1 SLC30A2 RRP8 NUP62 COASY DAB2IP CALR RBM4 LENG8 SLC39A4 PM20D2 PARP9 ATF4 TAGLN2 PLCB3 SMAD5 A2ML1 CHAC1 PEX10 U2AF2 WDR76 GOLGA7 VGLL1 FRMD4A ADAM33 RNF130 DVL1 ESRRB EFNA1 SURF4 MAPK4 MANF PPL EVPL TTF2 SLC66A2 RBM3 RHNO1 FAXDC2 FEN1 PRPF38B PCF11 APP ZNHIT3 NDUFB10 ANKRD13A FBXO33 ARHGAP17 UBC PECR IL4I1 OSBPL10 DICER1 PLCD1 GPCPD1 MINPP1 CDC42EP1 GPR137C TMEM260 TRADD SLC12A7 METTL9 BRDT FH RASA2 DAZL EPB41L3 SPAG5 LRRC8D CEP250 HSPA5 ALDH1L2 CLDND1 HABP4 PMAIP1 USP48 RHOD SRA1 SLF1 MANEAL RAI14 RBM22 SLC38A2 GNG2 MYL9 PTPDC1 ETF1 GSK3B THNSL1 YBX3 PCK2 CDK4 RGN XBP1 LCT SLC16A6 SOS2 PSEN1 EIF4G1 PRMT1 TENT5B TFAP2A SPSB1 ZNF384 DHRS1 MAPK14 KHNYN PLBD1 ARHGEF18 LBR HSPD1 PDXK SYNE1 RCSD1 NPM1 HK2 AHCYL2 MMUT DNAJA1 PCGF5 CEP85 SLC25A30 LYSMD4 LGALS1 ACTL6A GJB3 GALNT3 UBE2F SPTY2D1 MIEF1 ADAM9 HACE1 BRWD1 STX17 IRF6 BTAF1 LMNB2 ATP6V1E1 MAPK3 AK3 TIMM8A YY1 CDC37 HNRNPM RNPS1 BCLAF3
Column: 40104_2021_672_MOESM4_ESM.xlsx-Table_S5_DEG_IVC_Co_LR_13_91-Ssc_Gene_symbol; 40104_2021_672_MOESM6_ESM.xlsx-Table_S10_Venn_Diagram_Symbol-IVC_CO; 40104_2021_672_MOESM6_ESM.xlsx-Table_S10_Venn_Diagram_Symbol-IVC_CO_no_duplicates

Genes (107): SLC5A3 AGL CD55 MXRA5 CIRBP RAB1B CERS2 LRATD2 ADGRA3 DNAJC25 STIMATE NTAQ1 ITPR1 TENT5B HSPD1 WARS1 DIPK1A PXYLP1 KMT2A MMUT HMOX1 KMT2C MPC1 NOCT TECTA ARAF NARS1 SRSF1 KDM7A PMEPA1 CEP20 MSRB1 EWSR1 ZNF268 PPP1R21 PIK3R3 CIAO2A OXCT1 TLN1 SLC2A2 PRRT2 UBA3 LRRC37A CERT1 MMP14 CRIP1 MEAK7 UBE2E1 LIMA1 SLC49A3 PPP4R3A SLC38A2 ATP5F1D PLEKHH1 SLC29A1 EIF4G1 JADE3 MIEF1 BRD2 SRSF6 DMAC2 SULT1E1 CALHM5 GSTP1 SLC66A2 OGT FAHD2A ACAA1 SLF1 ZBTB18 MRTFA MARCHF7 LAMB2 PTBP1 NOS1AP CXCR4 KLF7 POLR1C SON ZNF322 DDIT3 PCK2 ZNF613 RBM4B MYH14 COA7 DESI1 DUSP1 RAD51B PLPBP SPINT1 NEURL1 TENT5A ABAT SEPHS2 MRM2 ZNF677 MT-CYB PAPPA SLC2A1 SMAD1 SRSF2 SMAD4 ADAM32 MAPK3 SINHCAF TRA2B
Column: 40104_2021_672_MOESM4_ESM.xlsx-Table_S5_DEG_IVC_Co_LR_13_91-Synonyms

Genes (1442): NUDT4 INIP PMM2 MANF AHCYL2 SLC2A3 ILDR1 SPG11 ZNF76 FAF2 AEBP2 ZNF845 ZBTB44 KPNA5 ZFP42 SPTSSA FAR1 TNFRSF21 PORCN MME ELL2 SLC12A7 NCOA4 MYADM B3GNT5 RHOT1 ITPRIPL2 KCNQ5 YTHDF2 SKIL ZKSCAN7 RAI14 LHFPL2 ABCA12 ZNF182 GGH KLF10 USP28 ME1 JUND TRIM28 MACF1 KLF7 IKBIP ZNHIT3 MAU2 MRTO4 GSN C1orf115 CDKN3 RHPN2 ZNF502 GART NBEAL1 HERPUD1 H4C9 GLRX GPR137C DDIT4 CAMK2D EED CASQ2 LCT S100A11 DDX39B TSC22D2 TAF4B PDHB MARCKS MCCC2 SKA3 ZBTB7A GAB2 RASGRP1 CDK20 FGD3 FEN1 SOWAHB ARHGAP35 DHRS1 CEP170B LAMC1 PTPN9 SLC25A11 ARID4A NFYA DLG3 NAA10 R3HDM2 LZIC NAGA ARID1A ZNF705A NCAPG RFESD MAN2C1 LYSMD4 CYP1A1 L1CAM BID ELMOD2 GDAP2 H2AC1 ATP6AP2 ARHGAP5 ZBTB33 MXRA5 ZNF598 ACTL6A SALL4 FGFR4 MDM2 TAP1 TRIM15 ZNF91 IGFBP2 MDK ERMP1 PIM2 BRWD1 REXO5 PAIP2B TOPORS TRADD LSR HBE1 NAA11 APPL1 CDC42EP1 TPM1 INO80 DDX3X ZFP62 BTD LIG1 ASNSD1 CELSR1 ASAH1 SRSF10 PTPRF ATP5F1D CHRM4 ALG13 ABCB1 SERTAD3 PKD2 PIP4K2A SRC OSGIN1 SLF1 AFF4 BLZF1 ZNF239 TECR AP2B1 ATP6V1E1 HIPK2 MEP1B SLC34A2 NAAA UBQLN2 PGM2 C6orf132 SLC37A1 PRMT2IP FADS2 NUP62 SELENOS SH3BP5 ZNF454 RFFL AAMP SMTN SLC24A1 SMPD2 DKC1 SMIM13 PLEKHH1 UXS1 NANOS1 EIF1 VPS13C KDM1B DBR1 RPAP3 ZNF518A MMP14 FAXDC2 PELI1 SMAD1 HSPA5 PLPBP NOCT LYRM7 SIRT1 SLC6A9 AFAP1L2 AKAP1 NDUFAB1 TRMT1L CLDN6 MAP4K5 SLC30A1 MRM2 ADIPOR2 SERP1 ISYNA1 TACC1 PYCR1 NPM1 TRA2B ASCL2 CERS5 SIX4 CCDC14 PUM1 TOP2A FDX1 RNF130 SF3B1 UBXN7 INAFM2 TINAGL1 KLF17 PARP1 DSG3 PURA BLTP3A CERT1 MAPK8IP1 ZNF280A CDS2 ARHGAP17 PON2 ECHDC1 BCOR MFHAS1 GPCPD1 MAGED1 RCSD1 PEX10 TMEM170B H3C11 SPRTN SPINT1 DCLRE1C CDC42BPB ATF3 CASD1 LAMB2 SLC25A13 AKNA ARAP2 FADS1 PRPS1 USP1 SUGP2 CREBBP NTAQ1 SLC16A14 RBM47 H2AC6 SLC31A1 TP53INP1 PTGFRN UBE2Q2 DEPDC7 SMPDL3A AHNAK CDK4 POLK CDV3 EIF4G2 HS6ST1 KIAA0319L CHCHD7 TALDO1 DOCK9 MTMR2 NOX4 SH3BP4 SPOPL LBR PLEKHA8 MRTFA GABPB1 ZNF549 GOLGA7 MEPCE HBP1 HDAC1 ZBED5 NSA2 MANEAL MCM7 MST1R RND3 PCDH1 ARL8A U2AF2 ZFP30 NOP56 AZI2 PKN1 MYH9 CDC27 PMEPA1 CHAF1A SLC38A9 ARRDC3 DHFR PLCG2 ZNF24 SUSD2 EPC2 KMT5C PPP1R26 CACNA2D4 CHMP3 FAM8A1 SH3D19 UBE3C TARBP1 SESN1 FBXO25 PTAR1 SF1 H2AC14 PCGF3 ZBTB26 LMO4 SH3RF1 SPSB1 DDIT3 BTBD3 PRPF38B RASA2 SUFU NOS1AP CPEB3 DZIP3 RBM10 THBD ARRDC1 ADAM32 PUS3 EWSR1 UFM1 TCN2 H2BC18 LATS1 CDKL2 HERC3 RUFY2 ACAA1 KRT7 FAHD2A FXYD4 RBM4 ARAF STXBP2 HIGD2A SLC43A2 DYSF OSER1 M6PR CAMKK1 SUMO2 MECP2 BTRC SLU7 ACTR8 CEP85 LGR4 ERF VAT1 C11orf87 PJA2 NOLC1 SND1 RDH10 MRPL51 GLO1 SQSTM1 CORO1C RBM27 P4HA2 CAPG GRB10 PLD3 INCENP SORBS2 DENND5A LIMS1 MCM10 H2BC11 CRKL CACYBP MCL1 CACNA2D2 ZNF883 KHNYN MINPP1 DOCK6 FOLR1 SBDS STX7 UGP2 SPECC1L KIAA1549 CEBPZ ZNF548 MEAK7 RBM3 LENG8 PLCD3 HELZ2 HDAC7 TP53BP2 RHNO1 CALHM5 IDH1 WWTR1 TMTC3 SHF MATR3 SLC60A2 OSBPL10 H2AC8 SURF4 AFF1 MRPL12 PELI2 ARHGEF18 FBXW4 GSS TAF1D MGLL GPBP1 VNN1 MRM3 OSTF1 ICMT MYOF ARG1 DICER1 LSM11 ABR BRI3BP AGTPBP1 PHOX2A KCTD1 SLC6A8 MYL9 ORC1 ARID5B FZD3 TBC1D14 PPP1R21 PRELID3B TPM4 PPP1R16B WAC SLC38A2 SOWAHC ZNF835 LAMB1 TXNIP KIF1A RALBP1 TCEA3 KIF21A RDM1 MTHFSD CORO1B ALPI PHYHD1 PSEN1 CHD7 SLC25A30 IQGAP3 COA7 PLEKHA1 SF3A2 ZNF654 NOB1 FCHO2 LAP3 ZMYND11 CYBRD1 PPP1R14B AKIRIN2 KRT19 EIF3A SLC39A4 PAICS NOP58 CALCRL DIP2A PTCH1 CEP20 CNTFR FUT4 ZNHIT1 SLC7A6 RHOV KLHL27 HENMT1 PECR G3BP2 H2BC12 EVPL LRIG2 ADAM19 GLRX5 HNF4A RHOBTB2 SRPRA BRDT ESYT2 PLBD1 LDHB PLCD1 SPAG5 ARMCX5 POLE ARL4C FNDC3B DIS3L DPAGT1 EPS15L1 CTNNA3 STK24 TNFRSF10A MAGEF1 LRRC28 MCM2 SGF29 CASP8AP2 SH3GL1 PALS1 ABHD14B ANKRD50 SNIP1 PXN RBM19 SERTAD2 UBAP2L SUPT6H ATXN7 THNSL1 PRMT1 CDK6 ZNF207 PDXK SLC66A2 LRRC37A ADAM33 KTN1 SLC10A1 ZNF57 STOM ERGIC1 LRRC8D R3HCC1L TJP3 TUBA3E USP53 TRPV2 ZNF185 EPHX1 RPS2 PKIA RCHY1 CCSER2 MPC1 RALGAPA2 TTF2 CCNB1 EPHB3 EXOG RALB CPNE3 EOGT TRIM75 DYRK2 FBXO30 CCDC15 ZNF384 ARRDC4 SLC2A2 FOXP1 RHOQ GMNN SYNE1 HSPA1B SESN2 DNPEP FAM169A ZNF692 ZNF484 AASDH PIK3CB GDPD5 NTNG1 CSTF3 ZNF514 ZFPM1 NOP2 HNRNPA2B1 AIMP2 ZMAT3 CALD1 SEMA4C LPIN1 ETNPPL CERS2 TMEM9 EYA3 PRKAG2 ATG2B ACAT1 CDK12 GNG2 IER5 MEIS2 H3C14 PAPLN GSTP1 MKI67 BNIP3 CLDND1 VEGFB DEPDC1B G6PD TIPARP SLC28A3 UBR5 USP10 MYNN ARMCX1 HIGD1A DOCK7 FERMT1 DNA2 ATP13A3 ALDH7A1 AGL GOLGA4 SNX2 DDX39A AP3D1 PGPEP1 H1-2 FRMD4A SH3YL1 PTPN3 ARPC1A TENT5A STIMATE ZDHHC2 SLCO4C1 FMR1NB SLC19A1 TBC1D9B AAK1 SLC24A4 POC1B DCUN1D2 AGGF1 APP RPL21 SLC29A1 H4C11 NUP153 RIPK4 FLNC GOLGA1 H2BC5 LARGE2 APOC3 JPT2 USP54 SGIP1 GPATCH2 CCDC25 LAMB3 XRCC6 USP48 SLC1A3 H2BC9 SLBP VANGL1 SRSF2 UBE2F EIF3B NOTCH2 TOP1 APBB3 PLK2 SLC30A2 SLC7A3 PABPC4 SOS2 ISG20L2 F2R ZNF772 ARHGAP29 REPS2 MCFD2 ABAT EFNA1 PIAS4 PYGL MFAP5 WARS1 SGK1 ATF7IP2 A2ML1 CSPG4 ZFP64 TRPC1 CLCN5 SMCR8 RBPJ EPB41L3 NUCKS1 SF3B5 VGLL1 IQGAP1 ADNP2 GJB3 ARIH1 DNAJC25 NLRX1 ARL5B UGCG ACAD10 KGD4 ARMC7 NICN1 UBR7 HABP4 TES COQ10B GCSH ZNF277 ALG5 MAN2A2 NUTF2 RIOX1 FBLN2 ALG10 HEXIM1 TMEM87B TENT5B DHX32 PLEC TEX19 DHX15 SCARB1 ZNF354A CLDN8 LIPE PAPPA SMURF1 SFT2D2 PDK1 ENDOD1 PCGF5 KCTD10 ATF6 TRIM10 HNRNPM LRRC59 PTK7 EPS15 KRIT1 SH3PXD2A PANK3 C18orf21 ZNF296 EIF4EBP2 MAP2K5 ZFAT CD86 UBE2E1 VPS13D SGMS2 JUP TMEM106B HIPK3 UBA6 ZBTB25 EML2 CAMSAP1 DNAJC16 POLE4 TRAF3IP2 MGAT2 SLC16A1 ZBTB37 ZFP90 DAB2IP PARP9 GALNT11 UBE2G1 PTGES EZR NDUFB10 IGF2BP1 PHOSPHO1 H1-6 JMJD6 DCUN1D3 LGALSL BRPF3 STXBP4 SLC46A3 SP1 APC EEF1A2 UBE3B SRSF12 ZDHHC4 RAB17 SERPINB6 HMOX1 CABIN1 NFAT5 CDC42SE2 YY1 PPP4R3A CKS2 NFKB2 ACAD11 PARD3B HNRNPC CNN2 CPEB2 PPP1R10 SLC49A3 AK3 GSK3B ZNF800 SIRAL1 RPL10 RHBDF1 CDC42EP4 EIF5A RPS6KA3 MCPH1 DGKA ETF1 DAZL KLF11 IST1 ZNF268 SMPD3 ETV3 METTL4 RAB11FIP1 BTBD2 FEZ2 C5orf34 ELF1 NPAS2 LGALS8 TMEFF1 CEBPB KLHL15 SLK STIP1 DNAJB9 CDYL2 NDUFB11 VCL ARSB OTUD4 HEBP2 DEPDC5 RRM2 CEP70 F3 DPPA3 WDR11 SLC43A3 CRISPLD2 DLC1 NPHP3 ZNF567 MCM5 ACVR1 RC3H1 COPG2 CXCR4 CBX4 ARG2 KLF16 VPS36 PRKCI BRD2 MSRB1 RBM12 TECTA WRAP53 MARCHF7 LSM8 CRIP1 TBC1D8 XBP1 TLN1 AASS TYK2 BET1L TIMD4 APOOL USP43 SS18L1 GLUL SLC39A8 ANXA3 DUSP6 ZNF613 NUP98 ATP6V1C2 SLC37A2 DDX19A RBBP7 ZNF677 SAP18 MAPK14 SEC61A1 MIEF1 YPEL2 CARHSP1 DPH2 UNC13B APOA1 ADGRA3 DPRX HSPD1 H3C15 USP31 SNX9 ITPR1 EPB41L4A YBX3 PIP4K2B ID4 KIF23 LRRFIP1 RABGGTA TIMCC HYDIN IVNS1ABP INPP5D SEPHS2 MED26 RRP8 GK ZNF709 PTPRJ FANCF TRIM8 GPAT3 SEPTIN10 SUPT4H1 RNPS1 RUFY3 IDH3G ZMYM6 VEZF1 PIK3R3 H2AC11 VPS8 MREG MAP3K4 UBC RHOU PFKFB3 AFG3L2 SSR3 H2BC1 ASPM PHGDH RALA EIF4G1 LRP2 JUN DMXL1 H3C6 H6PD PXK LZTS2 CHD2 XPNPEP3 MAP3K20 PC ASPRV1 C4orf33 PPL PRKCB GALNT1 ETS2 MMUT NUCB2 DAB2 PPA1 WDR76 METRNL CHD3 KICS2 PRDX6 NTN1 ZBTB39 PTBP1 RAB1A POGLUT3 PLET1 SLC37A4 SLC35A3 HNRNPL FCER1G H3C1 PMAIP1 PPP1R15B DMAC2 TBC1D9 MRPS6 ZNF529 LIMA1 SUPT5H ATP6V0D2 TGDS DEGS2 UEVLD ELMO2 TBC1D15 METTL6 SUN1 POLR2C ASS1 COASY RIN3 SERPINB5 ORC4 CHPT1 BTAF1 RBM22 ALDH1L2 USP22 TIMM8A DVL1 CLK1 LGALS1 GTPBP6 CIB2 ATP8B1 KDM5B H2BC6 PCYOX1 CPT1A ARHGEF26 PHAF1 NIPAL2 TERB1 CSRP2 TP53BP1 TXNRD3 CSRP1 RBM4B H1-1 SLC16A6 CIRBP H2AC7 EP300 EFCAB14 PTPN13 DOCK11 H3C3 RAB6A SMAD4 SLC25A32 GALNT3 SLC36A2 GRHL2 MCRIP2 LOC112268437 TCF7L1 CLIC4 PHKB GRWD1 ZFP91 MIPOL1 CSRNP1 WWC3 ITSN2 GOLGB1 TGFB2 FBXO42 EFS MAPK3 CDO1 MAPK4 CHD9 MAFG DGKZ STMN1 RAD51B PCF11 H2AX ZSWIM6 MON1B EFR3A TUBE1 H2BC15 RBM39 GSTA4 NHSL3 ZDHHC21 ZBTB18 RGN TFCP2 ACOT6 PEX7 MYO9B SOX17 FBXO27 NUAK2 DESI1 CALR PDGFRA HEATR5A TMLHE OVOL2 CD200R1 SINHCAF LYRM9 CROT SLF2 TDRD1 HP1BP3 ANKRD13A CREB3L1 NSD1 LAMA5 CD55 PLBD2 LGALS3 NHLRC3 ZNF608 OAS2 SSH1 NHERF2 AKR1A1 SFXN1 STX17 UBA3 METTL9 PPP1R15A ARL6IP5 KMT2A DNAJA1 COX7A2L DIPK1A ABHD12 FDXR ADAM9 STARD3 CEP290 CHEK1 GIN1 ST6GALNAC4 ZNF248 ZNF197 ZNF236 TATDN3 DUSP1 CAMKK2 ATF7IP DNMT3B ATP6AP1 CASS4 ASPNAT MIB1 PPIP5K2 SKP2 H2AC20 ATG4B H2AC18 POU5F1 ZNF322 DNAJC11 NOTCH3 ALYREF VWA5A POLR2B PLAC8 C5orf15 JADE3 CHCHD2 HOOK3 DHX38 SMAD5 ERRFI1 SLC7A7 CFL2 RBMX KIAA1217 MCM3 INPP5B LRATD2 ANXA4 CEP250 HTATIP2 ZNF592 CIAO2A TCP11 POLR1C NUCLEOLIN POU2F2 HK2 HNRNPH2 PPP1R9A SPTY2D1 ZYX TJP2 ZNF154 TAGLN2 IER2 STK10 NCLN EPPK1 PPP3CC SCNN1A FUCA2 HYOU1 ZNF704 SON LMTK2 LOC100129098 ATL3 CUBN SERINC1 PHRF1 MROH1 ITPR3 UQCRH CNOT1 PXDC1 PHYH BLM POLB ATG3 BAD FGD4 CISD2 PTPDC1 TKTL1 RREB1 MOCS1 ZNRF2 NCOR1 FAM13B HSP90B1 ACOT1 H1-5 TMX2 SLC10A3 GTF2H1 SULT1E1 ZNF142 PTP4A1 SLC13A5 MICALL2 SH3RF2 SEPSECS MTUS1 BEND3 PM20D2 PSPH NEURL1 CDC37 VPS13A FBXO5 MYL3 BCL7A OSBPL6 CENPE SNRPB SMIM1 DTWD2 FOXJ3 ZC3H6 SACM1L TOP3A FH ALAD WDR72 MMS22L ACAT2 POU5F2 ZNF808 C1orf198 ESRRB CCNI FAM151A RAB11FIP4 NECAB3 CLUH TUBGCP3 MYO6 RHOD NCOA5 TBC1D13 BPTF SLC2A13 NUB1 LYN BCAS2 SLC26A4 GRAMD1B RABGGTB TIMM13 SOAT1 TFAP2A MSANTD4 NMNAT1 CKB CPSF2 CHST14 PRPF19 CPNE7 DDX42 TRIP11 NIPAL3 CHIC2 HACE1 GM2A PARVB NCK1 HCFC1 CAST ZNF385D SLC2A1 CDCP1 KCNG3 CLSTN1 PRKAB2 CD99 HSPA8 PCK2 BLTP2 AKAP6 SRSF6 FSIP2 JPT1 H2BC21 TMEM63B TYSND1 CTSV TTC3 RBM7 ZNF283 OXCT1 HOXD1 HSPE1 CTSC PXYLP1 ZNFX1 AMMECR1L OPLAH HAPSTR1 SRSF1 MCM4 SMIM10L1 HSP90AA1 LRRC37A3 KDM7A KLF4 CHST9 BRIX1 ERH NFKBIB HMGA1 FARP1 ZDHHC5 IRF6 TMEM260 CNBP PGRMC1 TRAPPC11 ARL16 H3-4 EGLN3 PLCB3 ZNF318 KMT2C DSP CPS1 ABHD6 PBLD H2AC12 EPHB4 GPR137B COG6 ATF4 LMNB2 PIKFYVE ADD1 TUBB2B SRA1 ABHD4 EPB41L5 SLC15A2 SRCAP SUV39H2 SCAF4 DCAF8 HLCS OSTC H2AC13 WASHC4 CHAC1 IL4I1 SNRPC BCLAF3 NXF1 FBXO33 UBE2H ZNF555 BLTP1 IPPK AXIN2 KAT6A CCDC85C NARS1 PPP6R2 LPP LATS2 AASDHPPT
Column: 40104_2021_672_MOESM4_ESM.xlsx-Table_S5_DEG_IVC_Co_LR_13_91-Hsa_Gene_symbol

Genes (281): FAM151A GOLT1B AMT ARHGEF2 OTUD1 KIT HNF1B SMPD2 TRIAP1 REL TAMM41 TM4SF1 PAPSS1 BMPR1B TTC3 EFNA1 PLK3 FLNA SLC24A4 DENND2D APOA2 FDX1 HBEGF DUSP14 VAT1 PDGFA AGPAT5 RDH13 CNIH1 CASP10 ADAP2 SHCBP1 ACTA1 FOSL1 CNN2 GDI1 GPR143 RND3 HNF4A CCN1 SLC49A3 DGKA ARL5A CAT ATF3 MADD PLAGL1 SLC10A1 ATP13A2 SLC43A2 ALS2 C2CD2 GABARAPL1 CTSB MYL9 FN1 SLC2A3 TRIB1 PDGFRA EPHB3 ABCB1 DKK3 NANS SLC17A5 SRXN1 EPHA4 ZDBF2 IL6 GPAT3 FADS2 SH3YL1 MKI67 SAT1 NT5DC1 GRHL1 PARP1 EMP1 CCNA2 UCHL1 PALLD SAMD4B MYCL GPAM ITGB5 KIF3C ANXA2 COL17A1 PLET1 SLCO2B1 RUSC2 PGM2 DAG1 IER3 SEMA5A YPEL5 UBE2H RASGRF2 FAM111A MOB3B SRSF1 HAVCR1 NUCKS1 CPD B3GALNT1 ACADM CASP8 ENC1 FAM131C LAMA1 SNX7 MKNK2 DUSP1 GBX1 ATP1B3 FGD6 QDPR RHBDF1 FGFR4 LRPAP1 KATNAL1 ARID5B SUCLA2 UPP1 PFKFB2 PAPPA NFAT5 SLC13A4 PEA15 TIMM8A SLC20A1 GSTA4 SLCO4C1 STAT3 MCOLN2 GART MACC1 ATP1B1 CCN2 PPP1R15A RGN PPP1R18 TMEM33 CYB5A F2R ANXA1 BTG2 CDSN NPC1 HACD2 MYO1D OTX2 AHCYL2 PRUNE2 CDC42EP4 RALGAPA2 CAB39 MBNL2 SQSTM1 SOAT1 ARHGAP18 PKD2 GATA3 CRIM1 CYP1A1 VDAC1 PEAK1 PDE2A PIM3 MTFP1 ATP2B4 MIMS1 SLC25A30 NOCT DRAP1 AFG3L2 YBX3 CTSK NIPAL1 STK40 CPLANE1 SLC40A1 STT3B DDIT3 TPM4 ZBTB20 CLN8 SPP1 GCNT3 CENPF ANKRD1 STK17A TMPO PDHB RUNX1T1 CD99 ATP8A1 WWTR1 ANXA4 COQ7 VAMP8 ETS1 ZNF462 CDKN1A PPP1R16B CXCR4 AMER1 MBOAT1 SCEL RRBP1 ULK1 PRR13 ANXA8 GLMP LY6G6C C3AR1 GM2A DUSP5 CERS6 SLC2A13 ADAMTS1 LIMS1 CSRP2 CKMT1A FTL ATP1A1 TGFB1 UBTFL1 OCIAD2 SERPINE1 CCDC112 RAB31 ATP5F1A CALD1 LRP2 CTSC B3GALNT2 IQGAP2 PIP4K2B IFFO2 DMXL1 TFE3 CAVIN1 BHLHE40 TM9SF2 CACNA1E TG ERP44 NIPA2 CRYAB MAP3K5 CACNB2 TMSB4X RALGDS PLBD1 RASSF4 TMED2 SEPTIN9 GABRP MAP1A SCD TXNDC16 ACO1 NUPR1 NKAIN2 MTHFD1L PLOD1 SLC34A2 OAT KITLG RRAS2 HSPA5 PITPNM1 ATP6V1A KNL1 LYAR LPGAT1 KIF1B ISOC1 MAML2 ABRACL GALNT7
Column: 40104_2021_672_MOESM4_ESM.xlsx-Table_S6_DEG_VIT_IVC_LR13_91-Ssc_Gene_symbol; 40104_2021_672_MOESM7_ESM.xlsx-Table_S8_Meta_Clusters1-4_an-original_id; 40104_2021_672_MOESM6_ESM.xlsx-Table_S10_Venn_Diagram_Symbol-VIT_IVC; 40104_2021_672_MOESM6_ESM.xlsx-Table_S10_Venn_Diagram_Symbol-VIT_IVC_no_duplicates; 40104_2021_672_MOESM6_ESM.xlsx-Table_S11_Gene_comparisons-Almiñana_et_al_DEGs_VIT_IVC_321; and 1 more

Genes (307): TRIB1 EPHB3 GLMP PPP1R15A CSNK1E SERPINE1 PDGFA CYB5R3 IL6 AFG3L2 H2AC8 CDSN PPP1R16B VDAC1 CACNA1E ADAP2 EFNA1 RASSF4 SOAT1 GCNT3 NUPR1 TM9SF2 SH3YL1 MBOAT1 CTSB FTL CD99 HSPA1B NPC1 SLC17A5 SAT1 SLC20A1 PPP1R18 TGFB1 SLC25A30 MYL9 NT5DC1 PIP4K2B RUSC2 NIPAL1 ACTA1 MT1X SAMD4B GPAT3 KATNAL1 TRIAP1 GSTA4 ADAMTS1 FAM131C CD24 SLC40A1 ARID5B CCNA2 NFAT5 BHLHE40 CAVIN1 EPHA4 CNIH1 CASP8 RHBDF1 PLBD1 SEMA5A MACC1 MAP3K5 ANKRD1 PFKFB2 CASP10 CRYAB TMEM33 PDE2A RPS2 HNF4A UBE2H EEF1A2 MTHFD1L ATP8A1 ABRACL ITGB5 NKAIN2 ABCG2 ARL5A RPL7A MAP1A GM2A UPP1 SLAMF9 CCN1 MIMS1 B3GALNT1 MYCL GABARAPL1 H2AC13 CCN2 MKNK2 TTC3 PDHB WWTR1 GALNT7 LAMA1 UCHL1 SLC16A1 PRR13 PITPNM1 HSPA5 CKMT1A CYB5A CDKN1A BTG2 TFE3 QDPR SLC13A4 CPLANE1 KIF1B RDH13 ATP1B1 ETS1 COQ7 COL17A1 PEAK1 PIM3 SLCO4C1 PKD2 ATP2B4 B3GALNT2 EMP1 REL NIPA2 DUSP14 RPS23 CAT NXF3 STK40 UBTFL1 CYP1A1 ACO1 VAT1 FOSL1 ARHGEF2 TMPO ATP6V1A SRSF1 ISOC1 LIMS1 PAPPA LRP2 FAM151A RASGRF2 FLNA ALPI ARHGAP18 TG CALD1 HNF1B ANXA1 AGPAT5 C2CD2 DENND2D C3AR1 SEPTIN9 TMSB4X SLC2A3 LRPAP1 FDX1 TAMM41 CTSK SLC34A2 OAT UQCRFS1 CAB39 RALGDS PALLD SLC43A2 NOCT SQSTM1 MBNL2 MADD KNL1 ERP44 ALS2 PEA15 OTX2 RRAS2 GABRP CNN2 GOLT1B ATP5F1A SNX7 RRBP1 CXCR4 DDIT3 PARP1 FADS2 PRUNE2 PGM2 RALGAPA2 PLK3 SLC2A13 ATP1A1 NANS SRXN1 GDI1 PLET1 PLAGL1 CDC42EP4 H2BC15 LPGAT1 SHCBP1 ABCB1 SLC24A4 CTSC CERS6 MAML2 MOB3B SLC49A3 CCDC112 F2R ANXA2 SF3B4 ZBTB20 DAG1 GPAM TLE1 MCOLN2 ENC1 CPD ZDBF2 OTUD1 OCIAD2 AHCYL2 STK17A BMPR1B RUNX1T1 ATF3 ACADM TIMM8A HBEGF SLC10A1 LY6G6C RAB31 IER3 CENPF GRHL1 AMER1 FBXO27 PAPSS1 GART ANXA4 PLOD1 IQGAP2 ULK1 AMT SCEL LYAR DGKA H2BC12 MKI67 CACNB2 MYO1D FGD6 ZNF462 SPP1 HAVCR1 TPM4 ATP1B3 DUSP5 NLRP3 TM4SF1 VAMP8 SMPD2 FGFR4 YPEL5 DMXL1 CSRP2 DUSP1 PDGFRA H2AC6 RND3 FAM111A TMED2 ATP13A2 SCD KIT APOA2 SLCO2B1 KIF3C MTFP1 STAT3 GATA3 FN1 GBX1 H1-0 IFFO2 HACD2 RGN DKK3 CRIM1 STT3B GPR143 YBX3 SUCLA2 DRAP1 FAU CLN8 TXNDC16 NUCKS1 ANXA8 KITLG
Column: 40104_2021_672_MOESM4_ESM.xlsx-Table_S6_DEG_VIT_IVC_LR13_91-Hsa_Gene_symbol

Genes (291): CDSN TM4SF1 NFAT5 ODAD3 TERB1 NOTCH2 APP LAMC1 INAFM2 GPR137B ARRDC4 MAPRE2 PIM2 DPRX NKAIN2 SLC12A7 CAMKK2 ARHGEF2 SCARB1 PKIA ZBTB25 KIF3C PHGDH H3C6 KLF17 SLC34A2 ZNF514 KIDINS220 THBD DGKA ZDHHC2 LSM11 H1-1 PARP9 SCEL MLLT6 FMR1NB ME1 TKTL1 CPXM1 SIX4 NEURL1 SLC39A8 ITPRIPL2 ASCL2 MAGEF1 SLC16A14 SUSD2 SLC6A8 STAT5B EMP1 CREB3L1 ZFP62 KLF7 ZBTB38 CSRNP1 MST1R LRP2 POU5F2 HEBP2 ARMCX1 C3AR1 ALS2 SERPINB6 KLK12 FGF2 ENC1 ANXA8 YBX3 CNKSR3 NFKB2 DKK3 LAMB3 COL17A1 ZBTB20 NECAB3 ECE1 PYGL SMIM1 SLC40A1 CPEB2 MFAP5 PRTG DAZL SOX17 ZBTB26 LY6G6C CASP8 GK CUBN SLC37A4 PPP1R18 METTL21A RAB3B VWA5A PANX2 TNFRSF21 HBEGF EPB41L4A IVL FBLN2 HBE1 TXNIP SLC6A9 SERPINB5 ADAM33 AIF1 OTULIN SLC7A6 DOCK8 NOTCH3 DHRS1 DNAH10 ANKRD1 C4BPA EEF2K MAP1B PBLD BTG2 NID1 CEMIP CDKN1A NAGA DYRK2 ETNPPL SRC CNN2 IKBIP RHOU DUSP6 POU2F2 APOE PMEPA1 SRXN1 LGALS8 LCT CAVIN1 TBC1D16 JAKMIP3 IRF6 SORT1 PLAGL1 CHRM4 ABCA12 ABCB1 HSPA12A MAPK8IP1 ACTA1 SEMA3G ARMCX5 DKKL1 GJA1 RHOD ZNF792 SYNE2 GPRC5B SLC25A30 FADS1 CCDC14 KRT7 LIPE MYH14 RAB32 MEAK7 TTN MAML2 FBXO5 TUBB2B CASQ2 TINAGL1 ZNF529 SLC30A1 FADS2 NHERF2 DENND2D MARCHF8 AKNA PHYH ZBTB39 ZDHHC21 TUBB4A SLC36A2 GADD45B SPP1 TGFB1 ADGRA3 CRISPLD2 EPHX1 SLC66A2 CACNA2D4 CTSB ZFPM1 PGBD5 CHAC1 RAB7B PFKFB3 ETS1 IL17RD OCIAD2 MYCL CCDC112 INPP5D EIF4E3 CASS4 PAPPA A2ML1 KRT19 TNFAIP1 SLC10A1 MAP3K5 CD55 FCER1G FSIP2 ARRDC3 SULT1E1 ADAMTS9 GABRP PPM1H ATP8B1 NRP1 GCNT3 STXBP4 SNX9 HDAC7 TRPC1 ZNF239 MACC1 HERPUD1 MAP2K5 MGMT SLC15A2 APOA1 PXDC1 VGLL1 PYCR1 RFFL PHOX2A LAT YPEL3 HOXD1 HABP4 DSC3 NPHP3 CD200R1 H2BC5 KDM7A PDE2A ZNF182 LRIG1 DEGS2 MATCAP2 DENND5A ATP13A2 APOC3 NPAS2 LGALSL GPR143 ASPNAT UCHL1 LGR4 PORCN IKZF2 ANXA3 FUCA2 IER3 TG GPR137C CRYAB HERC5 AQP9 PKN1 ADAP2 TCN2 SLC26A4 SLC2A2 KLF10 VIM AASS SH3D19 KIF1A GBX1 SLC39A4 VAT1 TRAF3IP2 TCEA3 ARG2 CATSPERG TRIB1 SLC38A2 REL SELENOS
Column: 40104_2021_672_MOESM5_ESM.xlsx-Table_S7_VITvsCo_DEG_LogFC_2-Ssc_Gene_symbol
Caption: (log2 FC) > 2 was applied. This analysis revealed 63 genes (6 downregulated and **5**)  Additional file 5: Table S7. Differentially expressed genes (DEGs) in embryos for the VIT vs. CO comparison (FDR < 0.001 and log2 FC>2). Table S8. Differentially expressed genes (DEGs) in embryos for the IVC vs. CO comparison (FDR < 0.001 and log2 FC>2). Table S9. Differentially expressed genes (DEGs) in embryos for the VIT vs. IVC comparison (FDR < 0.001 and log2 FC>2)

Genes (27): ADGRA3 NEURL1 ACTA1 CAVIN1 PMEPA1 SLC66A2 MEAK7 LAMB2 ARHGEF2 OTULIN AIF1 GJA1 SERPINB8 MYCL SLC38A2 KDM7A CD55 TTN HBEGF SULT1E1 NOS1AP ECE1 SLC2A2 KLF7 MARCHF8 MAP3K5 PAPPA
Column: 40104_2021_672_MOESM5_ESM.xlsx-Table_S7_VITvsCo_DEG_LogFC_2-Synonyms

Genes (324): FMR1NB CCDC112 ZBTB26 H4C9 SCARB1 H2BC21 DHRS1 SEMA3G TPT1 KLF7 SCEL DEGS2 TXNIP NPHP3 TUBB4A ATP13A2 PXDC1 DPRX AQP9 H3C6 HBE1 JAKMIP3 SLC7A6 LAMC1 PKIA ANXA3 CRISPLD2 ZNF883 ARRDC3 TRAF3IP2 PHOX2A SLC25A30 SLC66A2 NFAT5 TNFRSF21 SORT1 PANX2 OTULIN SLC2A2 C3AR1 ALS2 ABCB1 H2BC6 GADD45B CNKSR3 NID1 MST1R HIGD1A ADAM33 FGF2 CTSB SELENOS DKKL1 MLLT6 THBD ACTA1 RHOU ZFPM1 PAPPA SRC TRPC1 NFKB2 SULT1E1 SLC6A8 MAPK8IP1 ZNF529 H2AC8 LY6G6C SLC40A1 KDM7A GPR143 TINAGL1 TTN SNX9 MAPRE2 EEF2K REL ANXA8 POU2F2 CHAC1 H3C3 H2BC18 DENND2D LCT SOX17 CUBN LSM11 H2BC12 DSC3 H2AC18 CD200R1 AASS POU5F2 SLC6A9 GPR137B DAZL GPRC5B ZNF792 ZBTB25 H2AC6 PPP1R18 MYCL LAT ASCL2 GJA1 ZBTB39 MT1X DKK3 SPP1 PBLD MAGEF1 ARG2 ZBTB38 ARRDC4 ARHGEF2 CEMIP LGR4 ITPRIPL2 SLC12A7 HEBP2 TSPAN6 UCHL1 FADS1 ZNF677 TUBB2B CRYAB PKN1 PGBD5 FCER1G H3C15 IKBIP CDKN1A YPEL3 ADAP2 NXF3 RBMX HSPA12A LRIG1 ZBTB20 KLK12 ENC1 SLC38A2 MAP1B H3C11 NOTCH3 HBEGF MARCHF8 ZNF182 H2BC5 HOXD1 HSF4 H2AC20 INPP5D MACC1 CREB3L1 FSIP2 VAT1 GABRP CPXM1 SUSD2 SERPINB8 TNFAIP1 PARP9 YBX3 EMP1 CCDC14 OCIAD2 SLC30A1 CPEB2 METTL21A CASP8 H2AC1 PRTG DENND5A RFFL HABP4 IL17RD MATCAP2 ANKRD1 IKZF2 LGALS8 NHERF2 DGKA ZNF57 ARMCX1 AIF1 KRT7 ZDHHC2 GK H2AC13 IER3 ZNF239 RAB3B APOC3 HERPUD1 SIX4 SLC10A1 NOS1AP EEF1A2 ETNPPL CASS4 TKTL1 LRP2 VWA5A KLF17 PHGDH TGFB1 ADGRA3 ME1 HERC5 CACNA2D4 CATSPERG APOA1 PLAGL1 NAGA LGALSL KLF10 SUMO2 SERPINB6 CNN2 CD55 H3C14 NOTCH2 NKAIN2 A2ML1 ARMCX5 ODAD3 DUSP6 ATP8B1 GCNT3 STXBP4 NECAB3 CSRNP1 RAB32 MAML2 VGLL1 SLC16A14 PHYH PMEPA1 ASPNAT SH3D19 PFKFB3 FUCA2 APOE TRIB1 INAFM2 STAT5B RPL21 SERPINB5 EPB41L4A PDE2A SLC34A2 MYH14 ADAMTS9 FBXO5 ZNF154 PIM2 TERB1 IRF6 AKNA VIM RHOD GPR137C SLC15A2 LAMB3 C11orf87 GBX1 DYRK2 CHRM4 C4BPA PYGL TM4SF1 RAB7B MEAK7 SLC37A4 FBLN2 APP NRP1 CASQ2 IVL MAP2K5 H1-1 SLC39A4 MAP3K5 SRXN1 KIF1A TCEA3 FADS2 MFAP5 TRIM75 PORCN KRT19 SLC26A4 EPHX1 LIPE ZNF514 SLC36A2 COL17A1 KIF3C DNAH10 TG BTG2 ZDHHC21 EIF4E3 CAVIN1 TBC1D16 PPM1H NPAS2 SYNE2 MGMT CDSN ETS1 PYCR1 ECE1 KIDINS220 NEURL1 ZFP62 ABCA12 SMIM1 SLC39A8 HDAC7 CAMKK2 TCN2 DOCK8
Column: 40104_2021_672_MOESM5_ESM.xlsx-Table_S7_VITvsCo_DEG_LogFC_2-Hsa_Gene_symbol

Paper: PMC8932223 (part 2 of 6)
